Paper: PMC6885128
Gene lists read by software from the paper's tables and supplementary files (Rummagene). Names were converted to human gene symbols, whatever the organism studied; row order is not kept.

Column: NIHMS1541331-supplement-2.xlsx-1a_Cell-type_gene_sets-Unnamed_6
Caption: These included mapping previously reported gene sets specific to the main neural cell classes32 (**Supplementary Table 1a**)
Genes (18): ASCL1 DLL1 DLL3 FABP7 HES5 HES6 MYCN POU3F2 SEMA6A SLC17A6 SLC17A8 SOX2 SOX21 STMN4 TTYH1 TUBB2B TUBB3 TUBB4A

Column: NIHMS1541331-supplement-2.xlsx-1a_Cell-type_gene_sets-Unnamed_7
Caption: These included mapping previously reported gene sets specific to the main neural cell classes32 (**Supplementary Table 1a**)
Genes (20): BAMBI BMP4 CLDN10 CLIC6 COL1A2 COL5A2 FBN2 FOXC1 GDF5 MSX1 OTX2 PDGFRB RBP1 RBP7 RDH10 RDH5 SERPINF1 TYR ZIC2 ZIC5

Column: NIHMS1541331-supplement-2.xlsx-1a_Cell-type_gene_sets-Unnamed_8
Caption: These included mapping previously reported gene sets specific to the main neural cell classes32 (**Supplementary Table 1a**)
Genes (16): BAMBI BMP4 CLDN10 FBN2 FOXC1 GDF5 HOXA5 HOXB2 HOXB5 HOXB8 HOXC6 HOXC8 MSX1 MYC PDGFRB SERPINF1

Column: NIHMS1541331-supplement-2.xlsx-1a_Cell-type_gene_sets-Unnamed_9
Caption: These included mapping previously reported gene sets specific to the main neural cell classes32 (**Supplementary Table 1a**)
Genes (16): APBA2 APOL3 CTSW DUSP2 GNLY GZMA GZMH KLRB1 KLRD1 KLRF1 KLRK1 NKG7 RORA RUNX3 SIGIRR ZBTB16
